Paper: PMC9873981 (part 9 of 20)
Gene lists read by software from the paper's tables and supplementary files (Rummagene). Names were converted to human gene symbols, whatever the organism studied; row order is not kept.

Column: mmc6.xlsx-BrM109-gene
Genes (1111): AAAS, AARS1, ABHD16A, ACADS, ACBD3, ACER1, ACOT9, ACRBP, ACTL9, ACTMAP, ACTR10, ADAM32, ADAM9, ADAMTS10, ADAMTS4, ADAMTSL4, ADCY8, ADGRB1, ADI1, AGBL2, AIMP2, AK6, AKIRIN1, ALAS2, ALDH16A1, ALDH7A1, ALKBH3, ALKBH7, ALLC, ALOXE3, AMD1, AMHR2, AMN1, AMT, AMY1A, AMY1B, AMY1C, AMY2A, AMY2B, ANAPC16, ANAPC5, ANAPC7, ANGPTL4, ANHX, ANKRD24, ANKRD61, ANP32E, ANTXRL, ANXA8L1, AP1M2, AP3M1, APEX2, APH1A, APOA2, APOC1, APOE, APOLD1, APOO, ARF4, ARF6, ARID4A, ARID4B, ARMC12, ARMC7, ARNT, ARPC3, ARRB2, ASCC1, ASH2L, ASL, ASPRV1, ATAD1, ATAD5, ATG4D, ATP2A2, ATP2B3, ATP5F1B, ATP5F1D, ATP5MC1, ATP5PD, ATP6V0A1, ATP6V1G3, B3GNT4, B4GALT3, BAG4, BAZ1A, BAZ2A, BBC3, BCAT2, BEST1, BGN, BIK, BORCS6, BPY2, BPY2B, BPY2C, BSCL2, BSPH1, BTBD2, BTG1, BZW1, C10orf120, C10orf62, C11orf98, C1orf54, C2orf42, C3orf62, C6orf15, C6orf47, C8B, CA14, CA4, CAMKK2, CAMLG, CASTOR2, CATIP, CAVIN1, CBARP, CCDC117, CCDC125, CCDC159, CCDC200, CCDC9, CCNB1, CCT4, CCZ1, CD320, CD55, CDC37, CDC42EP2, CDK16, CDK2AP1, CDK3, CDK7, CDKN1B, CDKN2D, CDR2L, CDSN, CDY1, CDY1B, CDY2A, CDY2B, CELF4, CENPH, CERS2, CETN2, CFL2, CFLAR, CGAS, CHAMP1, CHEK2, CHP1, CIART, CIRBP, CKM, CLCC1, CLEC4C, CLIC1, CLIP1, CLK1, CLPP, CLTC, CLTCL1, CMTM5, CNBP, CNN1, CNOT3, CNRIP1, COG8, COLEC11, COPS4, COQ5, COX20, COX6A1, CPNE1, CRB3, CREB3L3, CREBBP, CRHR1, CRK, CRLF3, CRTC3, CRX, CRYBA1, CRYZL1, CSE1L, CSKMT, CSNK2A3, CSNK2B, CST3, CST9, CT45A1, CT45A3, CTAGE15, CTAGE6, CTDSPL2, CTSK, CTSS, CTXND1, CTXND2, CXCL16, CXorf58, CYB5B, CYP2E1, CYTH3, CYTIP, DAZ2, DAZ3, DAZ4, DCAF12, DCAF5, DCDC2C, DCTPP1, DCUN1D4, DDAH2, DDHD2, DDIT4, DDX19A, DDX21, DDX28, DDX3X, DDX43, DDX46, DDX55, DEDD, DEFA1, DEFA1B, DEFA3, DEFA4, DEFA6, DEFB103A, DEFB103B, DEFB104A, DEFB104B, DEFB105A, DEFB105B, DEFB106A, DEFB106B, DEFB107A, DEFB107B, DEFB109B, DEGS1, DENND10, DENND1C, DGCR2, DHTKD1, DHX30, DIABLO, DMBT1, DNA2, DNAAF2, DNAH7, DNAJC28, DOCK11, DONSON, DPEP2NB, DPF2, DPPA5, DPY30, DRD2, DRD5, DUS2, DUSP21, DUSP22, DUX4, DYNC1I2, DYNC2I2, DYNLL1, DYNLT2, EAPP, EBI3, ECM1, ECSIT, EEF1A1, EFNA2, EFNB1, EFS, EGLN2, EGR1, EIF2A, EIF2AK1, EIF2B1, EIF2S3, EIF3A, EIF3J, EIF5, ELAVL2, ELF1, ELF2, ELSPBP1, ENSA, EPHB4, EPOR, EPS8L1, ERBB3, ERBIN, ERCC1, ERCC2, ERMARD, ERMN, ERO1A, ERP29, ESPL1, ESS2, ETFBKMT, EVPL, EXD1, EXOSC6, FAM161A, FAM174C, FAM186A, FAM216A, FAM76A, FAM90A26, FAM90A7, FAM9C, FBLIM1, FBRS, FBXL20, FBXO28, FBXO45, FCER1G, FDPS, FDX2, FGF21, FKBP5, FLT3LG, FOSB, FOXP3, FRG2, FRG2B, FRMD8, FTH1, FUT1, GABPB1, GABPB2, GAGE1, GAGE10, GAGE12C, GAGE12E, GAGE12H, GAGE12J, GAGE13, GAGE2A, GAGE2B, GAGE2C, GAGE2D, GAGE2E, GAGE8, GANAB, GART, GATC, GFY, GGA3, GGTLC2, GGTLC3, GINM1, GJA9, GMEB1, GNG3, GNL1, GNPNAT1, GOLM2, GOLPH3L, GP6, GPANK1, GPN3, GPR160, GPR174, GPR19, GPR20, GPRIN2, GPSM2, GPX1, GSC2, GTF2F1, GTF2I, GTF2IRD2, GTF2IRD2B, H2AC25, H2AZ2, H2BC26, H3-3A, H3-5, H3Y2, HAUS7, HBEGF, HCFC1, HEATR4, HES5, HES7, HID1, HILPDA, HLA-DPA1, HLA-DPB1, HLA-E, HLA-F, HMGB4, HMGN2, HNRNPH1, HNRNPH3, HNRNPM, HNRNPU, HNRNPUL2, HOGA1, HORMAD1, HSCB, HSD17B14, HSPA13, HYCC2, ICAM1, ICAM3, ICAM4, ICAM5, IDE, IFI30, IFI6, IFNAR1, IFNGR2, IGLL5, IGSF22, IL10RB, IL12RB1, IL25, IL27RA, IL31, IL9R, ILF3, INAFM1, ING4, INO80, INSR, INTS5, IPO7, IQCN, IRAK1, ISY1, ITGA6, ITGAL, ITGB1BP2, ITM2B, IZUMO1, JPT1, JUND, KANK3, KANSL1, KAT5, KATNA1, KCNJ11, KCNMB3, KCNRG, KCTD2, KCTD20, KCTD7, KDM2B, KEAP1, KGD4, KHDC3L, KHSRP, KIF3C, KIFBP, KLC3, KLHDC1, KLHDC2, KLHDC9, KLHL15, KLHL27, KLHL5, KLLN, KLRB1, KMT5A, KNTC1, KRI1, LARP4, LASP1, LASP1NB, LATS1, LBHD1, LCT, LEFTY2, LENG1, LEO1, LIN54, LINC02210-CRHR1, LINGO3, LITAF, LLPH, LMCD1, LMNB2, LOC102724197, LOXL1, LPAR5, LRFN2, LRIF1, LRRC37A, LRRC37A2, LRRC37A3, LRRC37B, LRRC43, LRRN4CL, LSM1, LSM4, LSM7, LY6G5B, LY6G5C, LY6G6C, LY6G6D, LY6G6F, LY6G6F-LY6G6D, LYRM7, LYSMD1, MAGEA6, MAP2K2, MAPT, MARCHF2, MAST3, MBD3L3, MBOAT7, MCAT, MCL1, MECP2, MED1, MED11, MED18, MEPCE, METTL16, METTL2B, METTL4, METTL5, MFSD2B, MGAT2, MIA, MICU1, MIDN, MIF4GD, MIXL1, MKNK2, MLEC, MLLT1, MMEL1, MOG, MORN3, MORN4, MPIG6B, MPV17L2, MROH5, MRPL4, MRPL58, MRPS21, MRPS7, MSI1, MSL2, MTIF2, MTO1, MUC6, MXD1, MYCBP, MYG1, MYH6, MYH7, NACA, NACA2, NAGLU, NAMPT, NANOG, NANOGNB, NANOS1, NBEAL1, NBPF26, NBR1, NCR3LG1, NDC80, NDUFA1, NDUFA7, NDUFB3, NDUFS2, NDUFS5, NECTIN2, NELFA, NEMF, NEXN, NFAT5, NFS1, NGDN, NHS, NIF3L1, NINJ2, NIP7, NIT1, NLRC4, NMT1, NOCT, NOMO1, NONO, NOP53, NOTCH2NLR, NR1I3, NR4A2, NRBF2, NSD3, NT5C, NT5C2, NUDT5, NUFIP2, NUP85, NUSAP1, NVL, NYAP1, OAZ1, OCM, ODAD3, OIP5, OOEP, OPN1LW, OPN1MW, OPN1MW2, OPN1MW3, OR10AC1, OR11H1, OR11H12, OR11H2, OR2W1, OR2Z1, OR4C11, OR4C15, OR4C16, OR4F16, OR4F17, OR4F29, OR4F3, OR4F5, OR4K2, OR4K3, OR4M1, OR4M2, OR4N2, OR4N4, OR4Q3, ORAI1, ORC2, P2RX4, PA2G4, PABPN1, PANK4, PBLD, PCBP1, PCLAF, PCMTD2, PDE4A, PDE4C, PDF, PDK1, PDS5A, PEAK3, PER1, PFDN2, PFDN5, PFKFB1, PHACTR4, PHAX, PHC3, PI4K2A, PIANP, PIH1D1, PIK3CA, PIK3CD, PIK3R2, PILRA, PILRB, PIP5K1A, PJA1, PKLR, PKN3, PLAC8, PLCD3, PLCH2, PLEKHA4, PLPP5, PLPPR2, PLS3, PMS2, PNMA6E, POLA2, POLE2, POLR1G, POP5, POTED, POTEG, POTEH, POTEM, POU5F1, POU5F1B, PPIA, PPIL3, PPIL4, PPM1N, PPOX, PPP1R13L, PPP1R15A, PPP1R35, PPP1R3F, PPP1R8, PPP2CA, PPP2R3C, PPP4R3B, PPP6C, PPTC7, PRAME, PRDX3, PRDX4, PRKAR2A, PRKCI, PRKCSH, PRORP, PRPF3, PRPF31, PRR14, PRR23D1, PRR23D2, PRR3, PRXL2B, PRY, PRY2, PSG9, PSMA3, PSMC4, PSMC6, PSMD4, PSORS1C1, PSORS1C2, PSPN, PTAFR, PTEN, PTGES3, PTH2, PTP4A3, PTPN12, PTPN22, PTPN5, PTPRC, PTRH2, PURB, PUS10, PXT1, QPRT, R3HDM1, RAB11B, RAB19, RAB3A, RAB3D, RAB42, RAB4B, RABEPK, RABGEF1, RAD51C, RAD9B, RAI2, RASA2, RASIP1, RAVER1, RBBP4, RBM10, RBM12, RBM34, RBM39, RBM47, RBMS2, RBMY1F, RBMY1J, RBP7, RBX1, RC3H2, RCC1, RCC1L, RDH13, REEP2, REL, RELA, RFX1, RGL3, RGS2, RHBDL2, RHOA, RHOD, RILPL2, RIMBP3, RIOX1, RLN3, RNASEH1, RNASEH2C, RNF10, RNF113A, RNF168, RNF187, RNF4, ROMO1, RPEL1, RPIA, RPL13A, RPL23, RPL36AL, RPL39, RPL41, RPRD2, RPS11, RPS26, RPS27A, RPS28, RPS6KA1, RPS6KB1, RPS7, RPS9, RSBN1L, RSRC2, RTN2, RUFY1, RUFY2, RUSC1, S1PR2, S1PR5, SACK1D, SAE1, SAMSN1, SAR1B, SAT1, SBNO1, SCAI, SCML1, SCNM1, SCUBE1, SDE2, SEC24A, SEC31A, SEC61A2, SELENOW, SEMA4B, SEMA6C, SEPHS2, SERP1, SERTAD2, SESN2, SET, SETDB1, SFPQ, SFXN2, SFXN4, SGPP1, SIRT1, SIRT6, SLC11A1, SLC16A5, SLC17A7, SLC22A17, SLC25A1, SLC25A18, SLC25A19, SLC25A23, SLC25A33, SLC25A34, SLC25A41, SLC25A45, SLC2A14, SLC2A3, SLC30A6, SLC44A2, SLC4A9, SLC61A1, SLTM, SMARCC1, SMCHD1, SMCO1, SMIM14, SNN, SNRNP35, SNRPA, SNX6, SON, SOWAHD, SOX14, SP1, SP7, SPACDR, SPAG11A, SPAG11B, SPAST, SPC24, SPDYE3, SPG11, SPG7, SPMIP10, SPN, SPPL2B, SPPL2C, SPTSSA, SRCAP, SRGN, SRP54, SRPK2, SRRM1, SRSF11, SRSF9, SSB, STAC3, STAR, STAT3, STAT5A, STH, STK11, STK17B, STK38, STX12, STYX, SULT2A1, SUMO2, SWSAP1, SYCE1, SYNDIG1, TAF12, TAF9, TAOK1, TARS2, TAS2R41, TBC1D21, TBC1D3, TBC1D3C, TBC1D3E, TBK1, TCEA1, TCF19, TCTA, TEFM, TEN1, TERF2, TET2, TEX13A, TEX14, THAP9, TIGD3, TIMM13, TIPE2, TM4SF5, TMBIM4, TMC4, TMED2, TMED6, TMEM106A, TMEM107, TMEM116, TMEM120B, TMEM156, TMEM18, TMEM187, TMEM191B, TMEM201, TMEM205, TMEM41B, TMEM50B, TMEM69, TMEM82, TMEM86A, TMOD4, TMPRSS9, TMSB4X, TNFAIP8L2-SCNM1, TNFRSF14, TNFSF9, TNRC18, TOMM20, TOMM40, TOMM40L, TOR1AIP1, TP53TG3D, TPO, TPRX1, TRABD2B, TREX2, TRIAP1, TRIM13, TRIM27, TRNAU1AP, TRO, TRPM7, TSC22D4, TSEN34, TSLIG1, TSNARE1, TSPAN16, TSPO, TSSK2, TTC34, TTC9C, TTLL12, TUBB4A, TUBB8B, TUBD1, TULP2, TXNDC11, TYK2, UBA1, UBAP2, UBE2K, UBE2Z, UBE4B, UBTD1, UBXN1, UBXN2A, UBXN4, UFC1, UGT2B17, UNC119B, UPF3A, UPF3B, UQCC3, USP11, USP17L10, USP17L11, USP17L12, USP17L13, USP17L15, USP17L17, USP17L18, USP17L19, USP17L20, USP17L21, USP17L22, USP17L24, USP17L25, USP17L26, USP17L27, USP17L28, USP17L29, USP17L30, USP17L5, USP18, USP21, USP34, USP4, USP42, USP50, USP8, USP9X, VAMP2, VAMP7, VASP, VCL, VCPKMT, VMO1, VMP1, VPS26A, VPS29, VPS33A, VPS4A, VPS54, VPS72, WDR11, WDR53, WDR89, WNK1, XBP1, XPNPEP3, XPOT, YIPF4, YJU2, YJU2B, YPEL1, YWHAE, ZAN, ZBTB26, ZBTB6, ZBTB7A, ZBTB8A, ZBTB8B, ZC3H10, ZC3H7A, ZCCHC8, ZCWPW1, ZDHHC12, ZER1, ZFP57, ZFP92, ZGLP1, ZMIZ2, ZMYM1, ZMYM5, ZMYND15, ZNF217, ZNF268, ZNF275, ZNF280A, ZNF280B, ZNF311, ZNF384, ZNF488, ZNF525, ZNF546, ZNF557, ZNF653, ZNF688, ZNF689, ZNF747, ZNF761, ZNF764, ZNF765, ZNF765-ZNF761, ZNF768, ZNF771, ZNF780A, ZNF780B, ZNF785, ZNF813, ZNF845

Column: mmc6.xlsx-BrM110-gene
Genes (1928): AAAS, AAMP, AARS1, ABCA3, ABHD15, ABHD17A, ABHD3, ABHD8, ABITRAM, ABL2, ACADS, ACAT1, ACBD4, ACBD5, ACER1, ACOT9, ACRBP, ACTB, ACTL6B, ACTL7A, ACTL7B, ACTR10, ADAM10, ADAMTS10, ADAMTSL4, ADAT3, ADCY8, ADD3, ADGRB1, ADGRE5, ADI1, ADK, ADPRS, AGBL2, AGER, AGPAT1, AIMP2, AKAP5, AKIRIN1, AKIRIN2, AKR1A1, ALAS2, ALDH16A1, ALLC, AMBP, AMD1, AMHR2, AMMECR1L, AMN1, AMY1A, AMY1B, AMY1C, AMY2A, AMY2B, ANAPC16, ANAPC5, ANAPC7, ANGPTL4, ANHX, ANKLE1, ANKRD12, ANKRD13B, ANKRD24, ANKRD34A, ANKRD35, ANKRD44, ANKRD61, ANKRD9, ANO8, ANP32E, ANXA2R, ANXA4, AP1G1, AP1M1, AP1M2, AP3D1, AP3M1, AP4S1, APBB1IP, APEX2, APH1A, APOBEC1, APOO, ARF4, ARF6, ARHGAP11B, ARHGEF6, ARID2, ARID4A, ARID4B, ARL3, ARMC12, ARMC7, ARNT, ARPC2, ARPC3, ARPP19, ARRB2, ASCC1, ASH1L, ASH2L, ASL, ASMTL, ASPRV1, ASTL, ASTN1, ATAD1, ATAD5, ATCAY, ATF7IP, ATG4D, ATL1, ATP2A2, ATP2B1, ATP2B3, ATP5F1A, ATP5F1B, ATP5F1D, ATP5IF1, ATP6V0A1, ATP6V0E1, ATP6V1G2, ATP6V1G3, ATP7A, ATRX, AZU1, B3GALT9, B3GAT1, B3GAT3, B3GNT2, B3GNT3, B4GALT5, BABAM1, BAG4, BAZ1A, BAZ2A, BAZ2B, BBC3, BBIP1, BCAT2, BCL7B, BGN, BHLHA9, BICRAL, BIK, BLMH, BORCS7, BPY2, BPY2B, BPY2C, BRD2, BRK1, BRME1, BSCL2, BST2, BTBD2, BTG1, BTNL2, BTNL8, BUD23, BYSL, BZW1, C10orf62, C11orf86, C11orf98, C16orf54, C19orf53, C1QTNF4, C1orf146, C1orf54, C1orf94, C2, C2orf42, C3orf62, C4A, C4B, C4B_2, C6orf15, CA14, CA4, CA5B, CACNA1F, CACNG7, CACNG8, CAMKK2, CAMLG, CAPN12, CAPNS1, CAPZA1, CASC3, CASP10, CASTOR2, CATIP, CATSPER2, CAV3, CAVIN1, CBARP, CBLB, CBX3, CC2D1A, CCAR1, CCDC124, CCDC159, CCDC163, CCDC17, CCDC22, CCDC32, CCDC62, CCDC9, CCHCR1, CCL24, CCL26, CCNB1, CCND3, CCNYL1, CCZ1, CD164L2, CD247, CD276, CD2BP2, CD40LG, CD55, CD69, CD70, CDC123, CDC16, CDC37, CDC42EP2, CDC42SE2, CDK17, CDK19, CDK2, CDK2AP1, CDKL1, CDKL3, CDKN2D, CDSN, CDY1, CDY1B, CEBPZOS, CELF1, CELF4, CENPS, CENPS-CORT, CEP19, CEP350, CEP68, CEP95, CEP97, CERS4, CFAP206, CFB, CFD, CFL2, CFLAR, CGAS, CHAMP1, CHKA, CHMP1B, CHP1, CHPT1, CHST12, CIART, CIB3, CKMT1B, CLEC12B, CLEC1A, CLEC2A, CLEC2B, CLEC2D, CLEC4C, CLEC7A, CLEC9A, CLHC1, CLIP1, CLK1, CLTC, CLUH, CNBP, CNGA2, CNIH4, CNPY3, CNRIP1, CNTNAP3B, COA5, COL22A1, COL8A2, COL9A2, COLEC11, COMMD1, COMMD3, COPRS, COQ10B, COQ5, CORO6, CORT, COX18, COX20, COX6A1, COX7A1, COX7B, CPB2, CPLANE2, CPNE1, CRB3, CRCP, CREB1, CREB3L3, CREB3L4, CREBBP, CREBL2, CRHR1, CRK, CRLF3, CRTC2, CRX, CRYBA1, CRYZL1, CSE1L, CSF2RA, CSKMT, CSNK1G1, CSNK1G2, CSPG5, CSTA, CSTF3, CTDSP1, CTDSPL2, CTNNAL1, CTSK, CTSS, CXCL14, CXCL16, CXorf58, CXorf65, CYB5B, CYB5D1, CYBC1, CYP17A1, CYP20A1, CYP21A2, CYP2E1, CYTH3, CYTIP, DAGLB, DAPK3, DARS1, DAZ1, DAZ2, DAZ3, DAZ4, DCAF12, DCAF15, DCAF5, DCAKD, DCTPP1, DDA1, DDHD2, DDIT4, DDR1, DDX11, DDX19A, DDX19B, DDX21, DDX27, DDX28, DDX39A, DDX39B, DDX3X, DDX43, DDX5, DDX55, DDX59, DEFB103A, DEFB103B, DEFB104A, DEFB104B, DEFB105A, DEFB105B, DEFB106A, DEFB106B, DEFB107A, DEFB107B, DEFB109B, DEFB130A, DEFB130B, DEFB4A, DEFB4B, DEGS1, DEMA1, DENND10, DENND1C, DENND4B, DENND5A, DENND5B, DENND6A, DENND6B, DGCR2, DGKA, DHPS, DHTKD1, DHX30, DHX40, DMAC2L, DMXL1, DNA2, DNAAF10, DNAAF2, DNAH7, DNAI7, DNAJB12, DNAJC14, DNAJC28, DNAJC30, DNAJC8, DNAL1, DNASE1L2, DOCK11, DOCK6, DONSON, DPEP2NB, DPF2, DPPA5, DPY30, DRD2, DRG1, DSN1, DUS2, DUSP2, DUSP21, DUX4, DXO, DYNC2I2, DYNLL1, DYNLT1, DYNLT2, DYNLT2B, E4F1, EAPP, EBI3, ECH1, ECI1, ECM1, EEA1, EEF1A1, EEF1G, EEF2, EFCAB13, EGFL8, EGR1, EHMT2, EIF2AK1, EIF2B1, EIF2S3, EIF3A, EIF3B, EIF3J, EIF4H, EIF5, ELANE, ELAVL2, ELF1, ELF2, ELK3, ELL2, ELOVL3, ELP1, EML2, EML3, ENDOG, ENSA, ENTREP2, EPHB4, EPHX1, EPO, EPS8L1, ERAP1, ERAP2, ERBB3, ERGIC3, ERMARD, ERMN, ERO1A, ERP29, ERRFI1, ESCO1, ESPL1, ESS2, ETFBKMT, EVI2A, EVI2B, EVPLL, EXD1, EXOSC6, EYA3, EZR, FAABTP, FAM117B, FAM135B, FAM162A, FAM177A1, FAM180B, FAM184B, FAM186A, FAM216A, FAM220A, FAM32A, FAM76A, FAM78A, FAM86B1, FAM86B2, FAM8A1, FAM90A10, FAM90A26, FAM90A7, FAM9C, FANCD2, FANCD2OS, FANCE, FASTKD1, FATE1, FBLIM1, FBXL18, FBXL20, FBXL3, FBXO11, FBXO28, FBXO45, FBXW2, FBXW9, FCGRT, FCHO1, FCN3, FDPS, FEM1A, FGD1, FGF21, FGFR1OP2, FGFR4, FKBP5, FKRP, FLT3LG, FOS, FOSB, FOXO4, FOXP3, FRAT1, FRAT2, FRG2, FRG2B, FRG2C, FRMD8, FSCN1, FUS, FUT1, FZD5, G3BP2, GABARAPL1, GABBR1, GABPB1, GAGE1, GAGE10, GAGE12B, GAGE12C, GAGE12D, GAGE12E, GAGE12F, GAGE12G, GAGE12H, GAGE12I, GAGE12J, GAGE13, GAGE2A, GAGE2B, GAGE2C, GAGE2D, GAGE2E, GAGE4, GAGE5, GAGE6, GAGE7, GAGE8, GAL3ST4, GALM, GALNT5, GANAB, GARIN3, GART, GATAD2B, GATC, GBF1, GDF11, GDF3, GDF9, GEMIN6, GET3, GFY, GGA3, GGPS1, GGTLC2, GGTLC3, GIGYF1, GINM1, GIT1, GJA9, GJB1, GK5, GLDC, GLRX, GMCL1, GMEB1, GNB2, GNG14, GNG3, GNPTAB, GOLGA6L4, GOLGA6L6, GOLGA8Q, GOLM2, GOLPH3L, GP6, GP9, GPBAR1, GPBP1L1, GPC2, GPCPD1, GPN3, GPR160, GPR174, GPR18, GPR183, GPR19, GPR3, GPR4, GPRIN2, GPSM3, GPX1, GRB2, GRIFIN, GRSF1, GSC2, GSPT1, GTF2H2, GTF2H2C, GTF2H2C_2, GTF2H4, GTF2I, GTF2IRD2, GTF2IRD2B, GTF3C6, GTPBP3, H1-3, H1-4, H1-6, H2AC6, H2AC7, H2AC8, H2AZ2, H2BC4, H2BC5, H2BC6, H2BC7, H2BC8, H2BC9, H2BW1, H2BW2, H3-5, H3C4, H3C6, H3C7, H4C3, H4C4, H4C5, H4C6, H4C7, HAUS1, HAUS7, HAVCR1, HAVCR2, HCFC1, HEATR5B, HECA, HECTD1, HELZ, HEXD, HEXIM1, HEXIM2, HFE, HIF1A, HIGD1C, HILPDA, HINT1, HLA-B, HLA-DMA, HLA-DMB, HLA-DOA, HLA-DRA, HLA-F, HLA-G, HMGB4, HNRNPA2B1, HNRNPA3, HNRNPC, HNRNPH1, HNRNPH3, HNRNPLL, HNRNPM, HNRNPU, HNRNPUL2, HOGA1, HORMAD1, HSDL2, HSH2D, HSPA13, HSPA5, HSPBAP1, HVCN1, HYCC2, ICA1L, IFI30, IFI6, IFNAR1, IFNAR2, IFNGR1, IFNGR2, IFT81, IGFN1, IGLL5, IGSF21, IGSF22, IGSF9B, IHO1, IKZF4, IL10RB, IL12RB1, IL22RA2, IL27RA, IL2RG, IL3RA, IL6ST, IL9R, ILF3, INAFM1, ING4, INO80, INSL3, INSL4, INSR, INSYN1, INTS13, INTS2, INTS5, IPO7, IQGAP1, IRAK1, ISLR2, ISY1, ITGA10, ITGA6, ITGAL, ITGB1BP2, ITM2B, IVNS1ABP, IZUMO1, IZUMO4, JAK3, JMJD1C, JPT1, JTB, KASH5, KAT5, KAT6A, KAT8, KATNA1, KBTBD11, KBTBD4, KBTBD6, KBTBD7, KCNK9, KCNN1, KCNRG, KCTD20, KDM2A, KDM2B, KDM3B, KDM6B, KEAP1, KHDC3L, KIF11, KIF12, KIF1B, KIF22, KIF3C, KIFBP, KISS1R, KLB, KLF2, KLF3, KLF6, KLHDC1, KLHDC2, KLHL15, KLHL27, KLHL41, KLHL5, KLLN, KLRF1, KLRF2, KMT2E, KMT5A, KNL1, KNTC1, KRI1, KRTAP16-1, KRTAP17-1, KRTAP29-1, KRTAP4-1, KRTAP4-2, KRTAP4-3, KRTAP4-4, KRTAP4-5, KRTAP4-6, KRTAP9-1, KRTAP9-2, KRTAP9-3, KRTAP9-4, KRTAP9-6, KRTAP9-8, L2HGDH, LACTB, LAMTOR4, LAP3, LARP4, LASP1, LASP1NB, LAT2, LBHD1, LCP1, LDLR, LEAP2, LEFTY1, LEFTY2, LEO1, LGALS4, LGALS7, LGALS7B, LGALS9C, LIAS, LIMA1, LIME1, LIN54, LINC02210-CRHR1, LITAF, LIX1L, LLPH, LMNB2, LOC102724197, LOC110384692, LOXL1, LPAR5, LPAR6, LRFN2, LRIF1, LRRC37A, LRRC37A2, LRRC37A3, LRRC74B, LRRN4CL, LSM1, LTBP3, LYRM7, MAGEC1, MAGEC3, MAGIX, MAGT1, MAMSTR, MAN2B1, MANBA, MAP1A, MAP1S, MAP2K2, MAP3K12, MAP3K6, MAP3K8, MAP4K5, MAP7D1, MAPK1IP1L, MAPT, MARCHF2, MARCHF7, MARVELD2, MARVELD3, MAS1L, MAST3, MASTL, MATR3, MBLAC1, MBNL1, MCAT, MCCD1, MCL1, MED11, MED12, MED16, MED18, MED20, MED28, MED7, MEMO1, MEPCE, METTL16, METTL21A, METTL2B, METTL4, MFSD6L, MGAM, MGAM2, MGARP, MGAT1, MGAT2, MICA, MICB, MICU1, MIDEAS, MIDN, MIF4GD, MILR1, MINDY2, MIX23, MKNK2, MKRN1, MLEC, MLLT1, MLXIPL, MMACHC, MMS19, MND1, MOB3A, MOG, MORN3, MORN4, MPPE1, MPV17L2, MRI1, MRM2, MRPL34, MRPS21, MRPS7, MSH6, MSI1, MSL1, MTA2, MTCH2, MTCL2, MTF2, MTHFD1, MTIF2, MTO1, MTPAP, MTRFR, MUC21, MUC22, MUCL3, MVB12A, MXD1, MYADM, MYBL1, MYBPC1, MYCBP, MYG1, MYH7, MYL11, MYO1C, MYO1F, MZB1, N4BP2, NAA15, NAA38, NACA, NAIP, NANOG, NANOGNB, NANOS1, NANOS3, NASP, NCF1, NCOA1, NDC80, NDRG3, NDUFB3, NDUFC1, NDUFS3, NDUFS5, NDUFV2, NELFE, NEMF, NEU1, NEUROG1, NF1, NFAT5, NFE2L2, NFE2L3, NFKBIA, NFKBIL1, NFKBIZ, NFS1, NGDN, NIF3L1, NIPBL, NLGN3, NLRC4, NMRK2, NMT1, NMUR1, NOL11, NONO, NOSIP, NOTCH2NLB, NOTCH4, NPAT, NPEPPS, NPFF, NPY4R, NPY4R2, NR1D1, NRBF2, NRROS, NSMCE3, NSRP1, NT5C, NT5C2, NTAN1, NTM, NUDT1, NUDT4, NUDT5, NUFIP2, NUP160, NUP210L, NUP85, NVL, NXF1, NXPE3, NYAP1, NYX, OCLN, OCM, OGFOD3, OIP5, OLR1, OMG, OOEP, OPA3, OPCML, OPN1LW, OPN1MW, OPN1MW2, OPN1MW3, OPRD1, OR10C1, OR11A1, OR11H12, OR11H2, OR12D1, OR12D2, OR12D3, OR2H1, OR2H2, OR4C11, OR4C15, OR4C16, OR4F16, OR4F17, OR4F29, OR4F3, OR4K1, OR4K15, OR4K2, OR4K3, OR4K5, OR4M1, OR4M2, OR4N2, OR4N4, OR4Q2, OR4Q3, OR56B1, OR5AU1, ORAI1, ORC2, ORC3, ORMDL2, OSR2, OXTR, P2RX4, P2RX6, P2RY10, PA2G4, PABPC1L, PAFAH1B1, PAIP2, PAK2, PAN3, PANK2, PARK7, PATZ1, PBLD, PBX2, PCBP1, PCBP2, PCLAF, PCYT1A, PDCD2, PDCD4, PDE12, PDE4A, PDE4C, PDK1, PDS5A, PDXDC1, PECAM1, PELI1, PEX11B, PEX13, PEX26, PEX39, PFDN5, PGAM4, PGAP1, PGD, PHACTR4, PHAX, PHC3, PHF19, PHLPP2, PHTF1, PI4K2A, PIANP, PIAS4, PICALM, PIF1, PIGX, PIH1D1, PIK3AP1, PIK3R2, PIK3R6, PILRA, PILRB, PIP4K2A, PITX3, PJA1, PKLR, PKN3, PLA2G1B, PLAU, PLCD3, PLEKHG7, PLEKHM2, PLEKHO2, PLIN2, PLP1, PLP2, PLPP5, PLPP7, PLPPR3, PLVAP, PMEL, PMS2, PNKD, PNLIPRP1, PNLIPRP2, PNMA1, PNMA6E, PNO1, PNRC1, PODNL1, POLA2, POLE2, POLG2, POLR1H, POLR2D, POLR2G, POLR3GL, POP7, POTEB, POTEB2, POTEB3, POTEG, POTEM, POU5F1, POU5F1B, POU6F1, PPIA, PPIL3, PPIL4, PPIP5K1, PPM1B, PPM1N, PPP1CB, PPP1R11, PPP1R12A, PPP1R35, PPP1R3F, PPP1R8, PPP2CA, PPP2R3C, PPP2R5C, PPP3R1, PPP6C, PPP6R2, PPT1, PPT2, PPTC7, PRAM1, PRAME, PRAMEF10, PRAMEF2, PRAMEF4, PRAMEF6, PRAMEF7, PRDX1, PRDX3, PRDX4, PRICKLE3, PRKAR2A, PRKCG, PRKCI, PRORP, PRPF3, PRPH2, PRPS1, PRPSAP1, PRR11, PRR13, PRR23D1, PRR23D2, PRRG2, PRRG3, PRSS36, PRSS53, PRSS8, PRTN3, PRY, PRY2, PSEN1, PSMA1, PSMA3, PSMA6, PSMD12, PSMD5, PSORS1C1, PSORS1C2, PSPC1, PSTPIP2, PTAFR, PTBP1, PTBP3, PTCRA, PTEN, PTGES3, PTGR2, PTH2, PTP4A2, PTPMT1, PTPN12, PTPN20, PTPN22, PTPRC, PTRH2, PURB, PUS10, PVRIG, PXDN, PXN, PXT1, PYCARD, PYCR2, PYM1, QPRT, QRICH2, R3HDM4, RAB11B, RAB13, RAB1A, RAB30, RAB3A, RAB3D, RAB42, RAB5B, RAB5IF, RAB8A, RAB8B, RAB9B, RABEPK, RAC1, RAD17, RAD9B, RAI2, RAP1B, RAP2B, RAPGEFL1, RAPSN, RARS2, RASA2, RASIP1, RB1, RBBP4, RBM12, RBM34, RBM39, RBM47, RBM8A, RBMS2, RBMX, RBP7, RBX1, RCBTB2, RCC1, RCN3, RCOR1, RDH13, REEP2, REG3A, REL, RELA, RESF1, RFC2, RFX1, RGS2, RHBDD2, RHBDL2, RHBDL3, RHOA, RHOD, RILPL1, RILPL2, RIMBP3, RIOK3, RIPK2, RLF, RLN2, RLN3, RNASEH1, RNASEH2C, RNF10, RNF111, RNF125, RNF157, RNF168, RNF34, RNF38, RNF39, RNF4, RNF5, RNPC3, RNPS1, ROM1, ROMO1, RPA2, RPA3, RPEL1, RPGRIP1, RPIA, RPL10A, RPL13A, RPL18A, RPL23, RPL36AL, RPL41, RPL7L1, RPL9, RPP21, RPRD2, RPS11, RPS26, RPS27, RPS27A, RPS27L, RPS4Y1, RPS7, RPUSD2, RRM2B, RSBN1, RSBN1L, RSL1D1, RSRC2, RTN2, RTN3, RUFY1, RUFY2, RUSC1, S100G, S1PR5, SAE1, SAMHD1, SAMSN1, SANBR, SAR1B, SARNP, SAT1, SAV1, SBDS, SBNO1, SBNO2, SCAF8, SCAI, SCAMP4, SCML1, SCUBE1, SCYL1, SDE2, SEC24A, SEC31A, SEC61A2, SEC62, SEPHS2, SEPTIN1, SERF1A, SERF1B, SERTAD2, SESN2, SET, SETD2, SF3B1, SF3B5, SFPQ, SFTA2, SFXN2, SFXN4, SGPP1, SGTA, SHLD1, SHMT1, SHROOM1, SIRT4, SIRT6, SKAP1, SKIC2, SLA2, SLC11A1, SLC11A2, SLC16A1, SLC16A5, SLC17A7, SLC1A4, SLC1A5, SLC23A1, SLC25A1, SLC25A15, SLC25A16, SLC25A19, SLC25A20, SLC25A23, SLC25A34, SLC25A45, SLC25A6, SLC2A3, SLC2A4RG, SLC2A9, SLC30A6, SLC35A1, SLC35A3, SLC35E1, SLC39A1, SLC44A2, SLC44A4, SLC51A, SLC5A5, SLC61A1, SLC6A4, SLC6A5, SLC7A4, SLFN11, SLFN12, SLFN13, SLFN5, SLTM, SMAP2, SMARCC1, SMCHD1, SMCO1, SMCR8, SMG8, SMIM14, SMN1, SMN2, SMPDL3B, SNAPC1, SNN, SNRNP27, SNRNP35, SNRPD1, SNX6, SNX8, SOCS4, SON, SOS2, SOWAHA, SP1, SP100, SP140, SP140L, SP3, SP7, SPACDR, SPAG11A, SPAG11B, SPAG4, SPAST, SPATA19, SPATA31A5, SPATA31A6, SPATA31A7, SPC24, SPDYE18, SPDYE3, SPG11, SPG7, SPMIP10, SPMIP5, SPN, SPOCK2, SPOUT1, SPPL2A, SPPL2C, SPPL3, SPRYD7, SPTAN1, SRGN, SRP54, SRPK1, SRPK2, SRSF12, SRSF3, SRSF7, SRSF9, SRY, SSH2, SSUH2, ST7L, STAG1, STAG3, STAR, STARD3NL, STARD7, STAT1, STAT3, STAT5A, STH, STK11, STK17B, STK38, STRC, STRN, STRN3, STX11, STX12, STX4, STX5, SUFU, SULT2A1, SULT6B1, SUMO2, SUMO4, SUOX, SUSD1, SYCE1, SYCP3, SYF2, SYNC, SYNDIG1, SYP, SYT11, SYT12, SYT13, SYTL3, SZRD1, TAB2, TADA2A, TAF1, TAF12, TAF6L, TAOK1, TARBP2, TARP, TARS2, TASL, TBC1D10B, TBC1D13, TBC1D21, TBC1D3, TBC1D3C, TBC1D3E, TBCC, TBL2, TBP, TCF19, TCP11L1, TCTA, TCTN1, TEAD3, TEKT2, TESK2, TET1, TET2, TFCP2, TFR2, TGIF1, TGIF2, TGIF2-RAB5IF, TGS1, THAP2, THAP9, THEMIS2, THOP1, THRA, TICAM1, TIGD3, TIMM13, TLDC2, TLE2, TLE5, TLE6, TLR7, TLR8, TM4SF19, TM4SF5, TM7SF3, TMBIM1, TMBIM4, TMCO2, TMED10, TMED2, TMEM116, TMEM156, TMEM160, TMEM179B, TMEM187, TMEM191B, TMEM202, TMEM205, TMEM212, TMEM221, TMEM223, TMEM245, TMEM248, TMEM35B, TMEM41B, TMEM50B, TMEM52B, TMEM63A, TMEM68, TMEM69, TMEM82, TMEM86A, TMEM88, TMEM9, TMIGD1, TMOD3, TMPO, TMPRSS9, TMSB15B, TMSB4X, TNFAIP3, TNFAIP6, TNFAIP8, TNFSF9, TNKS2, TNPO2, TNXB, TOMM20, TOMM20L, TOP3A, TOR1AIP1, TOR3A, TP53BP1, TP53I13, TP53INP1, TPM3, TPM4, TPO, TPT1, TRABD2B, TRAF1, TRAP1, TRAPPC14, TRARG1, TREX2, TRIAP1, TRIM10, TRIM13, TRIM15, TRIM22, TRIM26, TRIM31, TRIM39, TRIM39-RPP21, TRIM40, TRIM5, TRIM8, TRIP4, TRIR, TRNAU1AP, TRO, TRPM7, TSBP1, TSC22D4, TSNARE1, TSPAN16, TSPO, TSPY8, TSSK2, TTC34, TTC9C, TTLL12, TUBA1A, TUBA1C, TUBA8, TUBB4A, TUBB8B, TUBD1, TULP1, TUT1, TWSG1, TXLNB, TXNDC11, TYK2, UBALD2, UBAP1, UBAP2, UBD, UBE2B, UBE2E3, UBE2K, UBE2L5, UBE2N, UBE2W, UBE4B, UBR2, UBR5, UBTD1, UBXN1, UBXN7, UGCG, UGDH, UGT2B11, UGT2B17, UGT2B28, UMAD1, UNC119B, UNC50, UPF3A, UQCC3, UQCRHL, UQCRQ, USH1C, USO1, USP15, USP17L1, USP17L10, USP17L11, USP17L12, USP17L13, USP17L15, USP17L17, USP17L18, USP17L19, USP17L2, USP17L20, USP17L21, USP17L22, USP17L24, USP17L25, USP17L26, USP17L27, USP17L28, USP17L29, USP17L3, USP17L30, USP17L4, USP17L5, USP17L7, USP17L8, USP18, USP20, USP3, USP34, USP4, USP42, USP49, USP50, USP7, USP8, USP9X, UTP6, UTY, VAMP7, VARS2, VASP, VCL, VCPIP1, VCPKMT, VHL, VIL1, VKORC1, VMO1, VMP1, VPS26A, VPS26C, VPS29, VPS33A, VPS37D, VXN, WBP1L, WBP4, WDR11, WDR53, WDR5B, WDR83, WDR83OS, WDR89, WHR1, WIPF2, WNK1, WNT2B, XIAP, XK, XKR8, XPNPEP3, XPO1, YIPF4, YJU2, YJU2B, YME1L1, YTHDF2, YWHAB, YWHAE, YWHAZ, ZAN, ZBED6, ZBTB12, ZBTB3, ZBTB38, ZBTB46, ZBTB7A, ZC3H10, ZC3H11A, ZC3H12D, ZC3H13, ZC3H4, ZC3H7A, ZCCHC7, ZCCHC8, ZDHHC12, ZDHHC19, ZEB2, ZER1, ZFC3H1, ZFP14, ZFP36L2, ZFP57, ZFP62, ZFP69B, ZFP82, ZFP92, ZFX, ZFY, ZG16, ZMIZ2, ZMPSTE24, ZMYM1, ZMYM3, ZMYM5, ZMYM6, ZMYND15, ZNF101, ZNF14, ZNF143, ZNF146, ZNF148, ZNF157, ZNF20, ZNF207, ZNF217, ZNF268, ZNF280A, ZNF280B, ZNF383, ZNF384, ZNF414, ZNF433, ZNF48, ZNF490, ZNF541, ZNF554, ZNF555, ZNF556, ZNF557, ZNF564, ZNF565, ZNF57, ZNF585A, ZNF585B, ZNF609, ZNF646, ZNF668, ZNF688, ZNF705B, ZNF705D, ZNF705G, ZNF709, ZNF747, ZNF763, ZNF764, ZNF768, ZNF77, ZNF771, ZNF774, ZNF785, ZNF786, ZNF791, ZNF844, ZNF875, ZNF878, ZNRF2, ZSWIM4, ZYG11A, ZYG11B
